Paper: PMC8883549 (part 3 of 4)
Gene lists read by software from the paper's tables and supplementary files (Rummagene). Names were converted to human gene symbols, whatever the organism studied; row order is not kept.

Column: 2020_274258_MA_TABLES_SUPPL.xlsx-Table_S10-Unnamed_3
Genes (1960): A1BG, A4GNT, AAAS, AADAC, AADACL2, AAMDC, ABCB10, ABCC5, ABCG1, ABRAXAS2, ABTB1, ACAD11, ACAD9, ACAP2, ACER3, ACKR1, ACKR3, ACKR5, ACP3, ACTA1, ACTL6A, ACTN2, ACTRT3, ADAM12, ADAM15, ADAM8, ADAMTSL4, ADAP1, ADARB1, ADCK5, ADCY5, ADCY8, ADD1, ADGRA1, ADGRB1, ADGRB3, ADIPOQ, ADNP2, ADPRH, ADRA2C, ADSS1, ADSS2, AGAP1, AGAP2, AGO2, AGPAT3, AGT, AGTR1, AGXT, AHCTF1, AHNAK2, AHSG, AIM2, AIRE, AKAP9, AKT1, AKT3, ALDH1L1, ALG3, ALG8, ALPG, ALPI, ALPP, AMHR2, AMN, AMOTL2, ANAPC13, ANAPC15, ANKIB1, ANKMY1, ANKRD52, ANKRD9, ANO7, ANP32E, ANXA13, ANXA9, APCS, APH1A, APOA2, APOF, APPBP2, AQP11, ARAP1, ARC, ARHGAP21, ARHGAP30, ARHGAP31, ARHGAP39, ARHGAP9, ARHGEF10, ARHGEF11, ARHGEF17, ARHGEF2, ARHGEF25, ARHGEF26, ARHGEF39, ARID4B, ARL14, ARL4C, ARMC3, ARMC8, ARMC9, ARNT, ARPC5, ARRB1, ARV1, ASAP1, ASB1, ASH1L, ASPM, ASPNAT, ASTE1, ATAD2, ATF6, ATF7, ATG16L1, ATG16L2, ATG4B, ATP11B, ATP13A3, ATP13A4, ATP13A5, ATP1A2, ATP1B3, ATP23, ATP2C1, ATP5MC2, ATP5ME, ATP5MG, ATP5MJ, ATP6V1G3, ATP8B1, ATP8B2, ATP9B, ATR, AURKC, AVIL, B3GALNT1, B3GALNT2, B3GALT2, B3GAT2, B3GNT2, B3GNT5, B4GALNT1, B4GALT3, B4GALT4, BACE1, BAG5, BAZ2A, BCAN, BCAS3, BCCIP, BCHE, BCL11A, BCL2, BCL6, BCL9L, BDH1, BFSP2, BGLAP, BLOC1S1, BLOC1S5, BMP6, BMP8A, BNIPL, BOC, BOD1L2, BOK, BOP1, BPHL, BRF1, BRINP3, BRIP1, BTBD6, C19orf18, C1orf198, C1orf21, C1orf226, C1orf54, C1orf56, C21orf58, C2CD2, C2CD3, C2orf72, C3orf22, C3orf70, C6orf52, C8orf33, C8orf76, C8orf82, CA14, CA4, CA9, CAB39, CACNG6, CACNG7, CACNG8, CADM3, CALCOCO1, CALCR, CALY, CAMK2N2, CAPN10, CAPN5, CAPN9, CARD11, CASQ1, CASR, CATSPERE, CBLN2, CBS, CBX5, CCDC102B, CCDC106, CCDC107, CCDC14, CCDC191, CCDC39, CCDC50, CCDC80, CCIN, CCL19, CCL21, CCL27, CCNL1, CCSAP, CCT4, CD109, CD1A, CD1B, CD1C, CD1D, CD1E, CD226, CD244, CD3D, CD3E, CD3G, CD48, CD5L, CD72, CD80, CD83, CD84, CD86, CDC42BPB, CDC42EP5, CDC42SE1, CDC50A, CDC73, CDCA4, CDH19, CDH7, CDK14, CDK2, CDK6, CDV3, CDYL, CELF3, CENATAC, CEP164, CEP170B, CEP63, CEP70, CFAP100, CFAP126, CFAP410, CFAP44, CFAP45, CFAP91, CFAP92, CFH, CFHR2, CFHR4, CFHR5, CGN, CHCHD6, CHCT1, CHLSN, CHRAC1, CHRD, CHRDL2, CHRM3, CHRNB2, CHRND, CHRNG, CHST12, CHST13, CHST15, CHST2, CIART, CIMIP2B, CINP, CLBA1, CLCN2, CLDN1, CLDN11, CLDN16, CLDN18, CLDND2, CLK2, CLN8, CLNS1A, CLPB, CLRN3, CLSTN2, CLTA, CLTC, CNBP, CNDP1, CNDP2, CNOT3, CNPY2, CNST, CNTFR, COA4, COA6, COG2, COL12A1, COL18A1, COL19A1, COL6A1, COL6A2, COL6A6, COL9A1, COLGALT2, COMMD1, COMMD2, COMMD3, COMMD5, COPA, COPB2, COPG1, COPS7B, COPS8, COPS9, COPZ1, COQ10A, COX17, COX19, COX20, COXFA4L2, CP, CPA3, CPB1, CPLX1, CPM, CPN2, CPNE4, CPSF1, CPXM2, CRABP2, CRB1, CRCT1, CREB3, CREB3L4, CRIP1, CRIP2, CRNN, CRP, CRTC2, CRYAA, CRYGS, CS, CSAD, CSMD1, CSTA, CSTB, CTBP1, CTBP2, CTDP1, CTDSP2, CTSS, CXCR5, CYB5A, CYP11B1, CYP11B2, CYP27B1, CYP2E1, CYP2W1, CYP51A1, CYRIB, D2HGDH, DAP3, DBR1, DCAF12, DCAF8, DCST2, DCTN2, DCTN3, DCUN1D1, DDIT3, DDR2, DDX43, DDX6, DEDD, DENND1B, DENND3, DENND4B, DESI2, DGAT1, DGAT2, DGKA, DGKD, DGKG, DGKQ, DHX32, DHX36, DHX40, DIO3, DIP2A, DIPK1C, DIPK2A, DIS3L2, DISC1, DLG1, DLGAP2, DNAAF3, DNAAF5, DNAI1, DNAJB11, DNAJB13, DNAJB5, DNAJB6, DNAJB8, DNAJC13, DNAJC14, DNAJC19, DNER, DNMT3L, DOCK1, DOK6, DOK7, DPM3, DPP6, DPPA5, DPYSL4, DRC11, DRC8, DRC9, DRD3, DSCAML1, DSEL, DTNBP1, DTX3, DTX3L, DTYMK, DUSP12, DUSP22, DUSP23, DUSP28, DUX4, DYNC1H1, DYNC2I1, DYNLT2B, DYRK2, DZIP1L, EAF2, EBF3, ECE2, ECEL1, ECM1, ECT2, EDEM3, EDN1, EDRF1, EEF1A1, EEF1AKMT2, EEF1D, EEF1E1, EEFSEC, EFCAB12, EFCC1, EFHD1, EFNA1, EFNA3, EFNA4, EGLN1, EHBP1, EHHADH, EIF2A, EIF2B5, EIF3B, EIF4B, EIF4E2, EIF4G1, EIF5, EIF5A2, ELFN1, ELOVL2, EMSY, EN2, ENHO, ENSA, ENTREP3, EPHB1, EPHB3, EPN1, EPPK1, EPS8L1, ERBB3, ERICH1, ERICH6, ERO1B, ESPL1, ESYT1, ESYT2, ESYT3, ETFB, ETV3, ETV5, EXOC2, EXOC8, EXOSC4, F11R, F13A1, F13B, FAIM, FAM131A, FAM133B, FAM135A, FAM161A, FAM162A, FAM168A, FAM193A, FAM20C, FAM219A, FAM221B, FAM43A, FAM50B, FAM53A, FAM53B, FAM89A, FAM91A1, FANCG, FANCL, FANK1, FARP2, FARS2, FBXL6, FBXO10, FBXO15, FBXO25, FBXO32, FBXO36, FBXO40, FBXO45, FCAR, FCER1A, FCER1G, FCGR2A, FCGR2B, FCGR2C, FCGR3A, FCGR3B, FCHSD2, FCRL1, FCRL2, FCRL3, FCRL4, FCRL5, FCRLA, FCRLB, FDPS, FECH, FETUB, FGF12, FGFR3, FGFRL1, FH, FILIP1, FIZ1, FLAD1, FLG, FMN2, FNDC3B, FOLR1, FOLR2, FOLR3, FOXC1, FOXF2, FOXH1, FOXK1, FOXL2, FOXQ1, FOXR1, FPR1, FPR2, FPR3, FSAF1, FSTL1, FTCD, FUOM, FXR1, FXYD2, FXYD6, FYTTD1, FZD1, GAB2, GABPB2, GAK, GALNT2, GALP, GALR1, GALT, GAP43, GATA2, GATAD1, GATAD2B, GATD3, GBA1, GBA2, GBX2, GCM2, GCNT2, GDF11, GDPD5, GET4, GFM1, GFOD1, GFUS, GHSR, GIGYF2, GK5, GLI1, GLI4, GLIPR2, GLMP, GLRX2, GLRX3, GLS2, GMDS, GML, GMPS, GNA12, GNB4, GNE, GNG4, GOLIM4, GOLPH3L, GON4L, GP5, GP6, GP9, GPAA1, GPATCH4, GPC1, GPC5, GPER1, GPIHBP1, GPR132, GPR137B, GPR146, GPR156, GPR160, GPR171, GPR20, GPR26, GPR35, GPR55, GPR84, GPR87, GPT, GRAMD1C, GREM2, GRHPR, GRINA, GRK4, GSDMC, GSDMD, GSK3B, GTF2E1, GTPBP8, GTSF1, GYG1, H1-10, HACD2, HAPLN2, HAS1, HAUS3, HCLS1, HCN3, HDAC4, HDGF, HDLBP, HEATR1, HEATR6, HEG1, HEPACAM2, HES1, HES6, HEYL, HGD, HGFAC, HINT2, HIVEP1, HJURP, HLTF, HMBS, HMCN1, HNRNPA1, HNRNPU, HORMAD1, HOXC10, HOXC11, HOXC13, HOXC4, HOXC5, HOXC6, HOXC8, HOXC9, HPCAL4, HPS3, HRCT1, HRG, HSBP1L1, HSD17B6, HSD17B7, HSF1, HSF2BP, HSP90AA1, HSPA6, HSPBAP1, HTR2B, HTR5A, ICOSLG, IDUA, IFI16, IFNG, IFT122, IFT46, IFT54, IFT80, IGF2BP2, IGFBP6, IGSF10, IGSF11, IGSF8, IGSF9, IKZF4, IL10RA, IL11, IL11RA, IL12A, IL18BP, IL1RAP, IL20RB, IL22, IL23A, IL26, IL6R, ILDR1, ILKAP, INF2, ING5, INHBC, INHBE, INPP5A, INPP5D, INSRR, INSYN2A, INTS1, INTS2, INTS3, INTS4, IQCB1, IQCE, IQCJ-SCHIP1, IQGAP3, IRF2BP2, IRF4, ISG20L2, ISOC2, ISY1, ITGA7, ITGB2, ITGB5, ITGB7, ITLN1, ITM2C, IVL, IVNS1ABP, JAG2, JAKMIP3, JAML, JARID2, JRK, JTB, KALRN, KBTBD11, KBTBD12, KCNAB1, KCNE3, KCNG2, KCNJ10, KCNJ13, KCNJ9, KCNK1, KCNK9, KCNMB2, KCNMB3, KCNN3, KCNQ5, KCNT2, KCTD14, KCTD21, KDSR, KHDC1, KHDC1L, KHDC3L, KIAA1217, KIF1A, KIF24, KIF26A, KIF26B, KIF5A, KIFC2, KIR2DL1, KIR2DL3, KIR2DL4, KIR2DS4, KIR3DL1, KIR3DL3, KIRREL1, KLC1, KLF15, KLHDC9, KLHL24, KLHL35, KLHL6, KMO, KMT2A, KMT5C, KNDC1, KNG1, KPLCE, KPNA1, KPNA4, KRIT1, KRT1, KRT2, KRT3, KRT4, KRT6A, KRT6B, KRT7, KRT71, KRT73, KRT74, KRT75, KRT76, KRT77, KRT8, KRT80, KRT81, KRT82, KRT83, KRT84, KRT85, KRT86, KRTAP10-12, KRTAP5-8, KRTAP5-9, KRTCAP2, KY, LACRT, LAIR1, LAIR2, LAMP3, LCE2B, LCE3D, LELP1, LENEP, LENG1, LENG8, LETM1, LFNG, LGALS8, LHPP, LILRA1, LILRA2, LILRA3, LILRA4, LILRA5, LILRA6, LILRB1, LILRB2, LILRB3, LILRB4, LILRB5, LIM2, LIPH, LMBR1, LMBRD1, LMLN, LMNA, LPP, LRATD2, LRCH3, LRPAP1, LRRC14, LRRC15, LRRC27, LRRC3, LRRC31, LRRC32, LRRC34, LRRC58, LRRFIP1, LRTOMT, LSAMP, LSG1, LSS, LTAP1, LXN, LY6D, LY6E, LY6H, LY6K, LY86, LY9, LYAR, LYNX1, LYRM4, LYSMD1, LYST, MAB21L4, MACF1, MAD1L1, MAEA, MAF1, MAFK, MAGEF1, MAK, MAP10, MAP3K12, MAP3K13, MAP6, MAP6D1, MAPK15, MARK3, MASP1, MBD4, MBD6, MBNL1, MBOAT7, MBP, MCCC1, MCF2L2, MCL1, MCM3AP, MCUR1, MDH1, MDM2, MECOM, MED12L, MED13, MEF2D, MELK, MELTF, METTL1, METTL2A, MEX3A, MFN1, MFSD1, MGLL, MGMT, MICALL2, MINDY1, MIP, MIX23, MKI67, MLF1, MLLT11, MLPH, MME, MMP19, MNDA, MNX1, MOGAT2, MPZ, MPZL2, MPZL3, MRAS, MRM2, MROH1, MROH6, MRPL24, MRPL3, MRPL47, MRPL48, MRPL9, MRPS21, MRPS22, MSANTD1, MSL2, MSRB2, MSTO1, MTA1, MTERF1, MTERF4, MTG1, MTO1, MTR, MTSS1, MUC1, MUC13, MUC20, MUC4, MXD4, MYADM, MYC, MYG1, MYL5, MYL6, MYL6B, MYLK, MYNN, MYO1A, MYO7A, MYOM2, MYORG, MZF1, NAA50, NAB2, NABP2, NACA, NACA2, NADSYN1, NAPRT, NARS2, NAT14, NAXE, NCAPG2, NCEH1, NCF2, NCK1, NCKAP1L, NCR1, NCSTN, NDUFA10, NDUFA3, NDUFB4, NDUFB5, NDUFB9, NDUFC2, NDUFV3, NECTIN4, NEDD9, NEK11, NEK7, NELFA, NEMP1, NES, NETO1, NEU2, NEU3, NEU4, NEUROD4, NFATC1, NFE2, NGEF, NHLH1, NIBAN1, NICOL1, NIT1, NKG7, NKX6-2, NLGN1, NLRP12, NLRP2, NLRP3, NLRP4, NLRP7, NMD3, NMNAT2, NMNAT3, NMUR1, NOL7, NOM1, NOP14, NOS1AP, NPFF, NPHP3, NPPC, NPR1, NPR2, NQO2, NR1I2, NR1I3, NRBP2, NRN1, NRROS, NSD2, NSG1, NSMCE2, NT5C1A, NTAQ1, NTRK1, NUCLEOLIN, NUDT1, NUDT14, NUDT16, NUDT2, NUMA1, NUP107, NUP133, NUP210L, NXPH4, OAT, OAZ3, ODR4, OGFRL1, OLFML2B, OMP, ONECUT2, OOEP, OPA1, OPLAH, OR10J1, OR2L2, OR2S2, OR2W3, ORMDL2, OS9, OSBPL11, OTOS, OTUD1, OTX1, P2RY1, P2RY12, P2RY13, P2RY14, P2RY2, P2RY6, P3H2, P4HA3, PA2G4, PAAF1, PACS2, PAFAH1B2, PAK1, PAK1IP1, PAK2, PAN2, PAOX, PAPOLG, PAQR6, PARD6G, PARL, PARP10, PARP14, PARP9, PASK, PAX5, PAXIP1, PBXIP1, PCBP2, PCBP3, PCCB, PCGF3, PCNT, PCNX2, PCOLCE2, PCP4L1, PCSK7, PCYT1A, PDC, PDCD1, PDCD10, PDE1B, PDE2A, PDE6B, PDE6D, PDE9A, PDGFA, PDIA5, PDXK, PEAR1, PEG3, PER2, PEX1, PEX13, PEX5L, PFDN2, PFDN5, PFKL, PFN2, PGBD2, PGBD5, PGLYRP4, PGM2L1, PHACTR1, PHC3, PHLDB1, PHLPP1, PHOX2A, PI4KB, PIGG, PIGM, PIGO, PIGX, PIGZ, PIK3CA, PIK3CB, PIK3R4, PIP4K2A, PIP4K2C, PIP5K1A, PKLR, PKNOX1, PLA1A, PLA2G4A, PLAAT1, PLCH1, PLD1, PLD4, PLEC, PLEKHB1, PLEKHO1, PLOD2, PLS1, PLSCR1, PLSCR2, PLSCR4, PLXNA1, PLXND1, PMVK, PODXL2, POFUT2, POGLUT1, POGZ, POLD3, POLN, POLQ, POLR1E, POLR2H, POPDC2, POU5F1B, PPM1D, PPM1L, PPME1, PPOX, PPP1R12C, PPP1R13B, PPP1R16A, PPP1R1A, PPP1R2, PPP1R7, PPP2R2D, PPP2R3A, PPP2R5C, PPP6R1, PRAP1, PRCC, PRDM15, PRG4, PRIM1, PRKAR1B, PRKCG, PRKCI, PRLH, PRMT2, PRP4K, PRPF31, PRR13, PRR9, PRSS3, PRUNE1, PSCA, PSMD4, PSMG3, PSMG4, PTGR3, PTGS2, PTK2, PTMA, PTP4A3, PTPRC, PTPRE, PTPRH, PTPRN2, PTRH2, PTX3, PUF60, PUS10, PWP2, PWWP2B, PXYLP1, PYCR3, PYGO2, PYHIN1, PYM1, QTRT2, R3HDM2, RAB17, RAB25, RAB43, RAB4A, RAB6A, RAB6B, RAB7A, RABL3, RAMP1, RANBP9, RAP2B, RARG, RARRES1, RASA2, RBFA, RBM33, RBM34, RBMS2, RBP1, RBP2, RCOR1, RDH13, RDH16, RDH5, RECK, RECQL4, REL, RELCH, RELT, RFC4, RFX5, RGL1, RGP1, RGS1, RGS12, RGS13, RGS18, RGS4, RGS7, RHBG, RHO, RHPN1, RIMS1, RIOK1, RIPK1, RIPK4, RIT1, RMP64, RNF121, RNF139, RNF168, RNF169, RNF182, RNF2, RNF212, RNF214, RNF32, RNF38, RNF4, RNF7, RNFT1, RNPEPL1, RO60, ROPN1, ROPN1B, RORC, RPL22L1, RPL28, RPL35A, RPL39L, RPP25L, RPP40, RPRD2, RPS26, RPS27, RPS3, RPS6KB1, RPS9, RREB1, RRP1, RRP1B, RSF1, RSPH1, RSRC1, RTP4, RTTN, RUBCN, RUSC1, RUSC2, RUVBL1, RYK, RYR2, S100A1, S100A11, S100A12, S100A13, S100A14, S100A16, S100A2, S100A3, S100A4, S100A5, S100A6, S100A7, S100A7A, S100A8, S100A9, S100B, SACK1A, SACK1H, SAG, SALL3, SAMD9, SAMD9L, SANBR, SARNP, SAXO6, SCLY, SCN2B, SCN4B, SCNM1, SCRIB, SCRT1, SDCCAG8, SDHAF4, SDHC, SDK1, SEC22A, SEC61A1, SEC62, SELENBP1, SELENOT, SEMA4A, SEMA5B, SEMA6C, SENP2, SENP5, SERP1, SERPINB1, SERPINB10, SERPINB13, SERPINB2, SERPINB3, SERPINB4, SERPINB5, SERPINB6, SERPINB7, SERPINB8, SERPINB9, SERPINH1, SERPINI1, SERPINI2, SETDB1, SH2D2A, SH3BP2, SH3BP4, SH3BP5L, SHANK2, SHARPIN, SHC1, SHE, SHH, SHISA7, SHMT2, SHOX2, SI, SIAH2, SIDT1, SIDT2, SIGLEC5, SIGLEC6, SIGLEC8, SIGMAR1, SIK1, SIK3, SIPA1L2, SIRT5, SIT1, SIVA1, SKIL, SLAMF1, SLAMF7, SLAMF8, SLBP, SLC12A8, SLC15A2, SLC16A14, SLC17A5, SLC19A1, SLC22A23, SLC25A36, SLC25A44, SLC26A1, SLC27A3, SLC27A5, SLC2A2, SLC33A1, SLC33A2, SLC35B3, SLC35E3, SLC35F3, SLC35G2, SLC37A1, SLC37A4, SLC39A1, SLC39A4, SLC39A5, SLC41A3, SLC45A4, SLC49A3, SLC49A4, SLC51A, SLC52A2, SLC61A1, SLC66A2, SLC75A1, SLC7A14, SLC9A9, SLCO2A1, SLCO2B1, SLITRK3, SLURP1, SMAP1, SMC4, SMCO1, SMCP, SMG5, SMG7, SMUG1, SMYD3, SNAPIN, SNED1, SNORC, SNRNP48, SNX27, SNX4, SNX8, SOAT2, SOCS6, SOX14, SOX2, SP1, SP100, SP110, SP140, SP140L, SPAG6, SPAG8, SPATA16, SPATA3, SPATA31G1, SPATA46, SPATC1, SPATC1L, SPCS2, SPICE1, SPMIP3, SPMIP6, SPON2, SPP2, SPRN, SPRR1A, SPRR1B, SPRR2B, SPRR2G, SPRR3, SPRTN, SPRYD3, SPRYD4, SPSB4, SPTA1, SQLE, SRPRB, SSC5D, SSR1, SSR3, SST, ST6GAL1, ST8SIA3, STAC3, STAG1, STARD10, STAT2, STK32C, STOML2, STX18, STXBP5L, SUCNR1, SUN1, SUOX, SYCE1, SYCP2L, SYT11, SYT5, TAC3, TACC3, TAF5L, TAGLN, TAGLN2, TARBP1, TARBP2, TARS2, TATDN1, TBC1D31, TBC1D7, TBCCD1, TBCE, TBL1XR1, TBX2, TBX4, TCERG1L, TCF4, TCHH, TDRD10, TDRD9, TDRKH, TDRP, TECPR2, TEDC1, TENM4, TESK1, TESPA1, TEX36, TEX44, TF, TFAP2A, TFB2M, TFDP2, TFF1, TFF2, TFF3, TFPT, TFRC, THAP12, THAP4, THBS3, THEM4, THEM6, THPO, THRSP, TIGD5, TIGIT, TIMELESS, TIPARP, TIPE2, TLK2, TLN1, TM4SF1, TM4SF18, TM4SF4, TMC4, TMCC1, TMEM108, TMEM121, TMEM128, TMEM129, TMEM14B, TMEM14C, TMEM17, TMEM170B, TMEM175, TMEM179, TMEM184A, TMEM207, TMEM212, TMEM25, TMEM39A, TMEM41A, TMEM44, TMEM65, TMEM79, TMEM86B, TMEM8B, TMOD4, TMPRSS13, TMPRSS2, TMPRSS3, TMPRSS4, TMT1B, TMX3, TNFAIP2, TNFRSF11A, TNFSF10, TNIK, TNIP2, TNK2, TNNI3, TNNT1, TNS2, TOMM20, TOMM40L, TOMM5, TOP1MT, TOPBP1, TP63, TPM2, TPM3, TPR, TPRA1, TPRG1, TRA2B, TRAF3, TRAPPC10, TRAPPC4, TRAPPC9, TREH, TRH, TRIB1, TRIM46, TRIM58, TRIM59, TRIM67, TRMT61A, TRPC1, TRPM2, TRPM8, TSACC, TSC22D2, TSEN15, TSEN34, TSFM, TSHZ1, TSKU, TSNARE1, TSNAX, TSPAN31, TSTD1, TTC13, TTC14, TTC36, TTYH1, TTYH3, TUBB2A, TUBB2B, TUBD1, TUBGCP2, TUFT1, TWIST2, TXNL1, TXNL4A, TXNRD3, TYW2, U2AF1, U2AF2, UAP1, UBA5, UBAP1, UBAP2, UBAP2L, UBASH3A, UBE2F, UBE2G2, UBE2M, UBE2Q1, UBE2R2, UBE2S, UBE3C, UBQLN4, UBXN7, UCHL5, UCP2, UCP3, UFC1, UGP2, UGT1A1, UGT1A10, UGT1A6, UGT1A8, UHMK1, UMPS, UNC13B, UPK1B, UPK2, URB2, UROS, USF1, USF3, USP13, USP21, USP29, USP32, USP34, USP35, USP40, UTF1, UTS2B, UVRAG, UVSSA, VANGL2, VCP, VENTX, VEPH1, VIPR2, VN1R1, VPS11, VPS28, VPS45, VPS4B, VPS50, VPS54, VPS8, VRK2, VSTM1, VWA5B2, WDR20, WDR4, WDR53, WDR5B, WDR7, WDR97, WNT11, WRNIP1, XPO1, XRCC3, XRN1, XRRA1, YEATS2, YY1AP1, ZBBX, ZBTB18, ZBTB20, ZBTB21, ZBTB38, ZBTB39, ZBTB41, ZBTB42, ZBTB45, ZBTB49, ZBTB5, ZBTB7B, ZC3H10, ZC3H3, ZCCHC2, ZCCHC7, ZDHHC19, ZDHHC23, ZFAND2A, ZFP28, ZFP41, ZFTRAF1, ZFYVE21, ZFYVE28, ZHX1, ZIC1, ZIC4, ZIK1, ZIM2, ZMAT3, ZNF124, ZNF132, ZNF134, ZNF135, ZNF141, ZNF148, ZNF154, ZNF16, ZNF160, ZNF175, ZNF211, ZNF236, ZNF250, ZNF251, ZNF256, ZNF264, ZNF274, ZNF304, ZNF320, ZNF324, ZNF324B, ZNF329, ZNF331, ZNF34, ZNF347, ZNF350, ZNF385A, ZNF407, ZNF415, ZNF416, ZNF418, ZNF419, ZNF432, ZNF444, ZNF446, ZNF460, ZNF468, ZNF470, ZNF471, ZNF480, ZNF496, ZNF497, ZNF511, ZNF516, ZNF517, ZNF524, ZNF528, ZNF530, ZNF543, ZNF544, ZNF549, ZNF550, ZNF551, ZNF552, ZNF577, ZNF579, ZNF580, ZNF581, ZNF582, ZNF584, ZNF586, ZNF587, ZNF596, ZNF600, ZNF606, ZNF610, ZNF611, ZNF613, ZNF614, ZNF615, ZNF616, ZNF623, ZNF628, ZNF639, ZNF649, ZNF665, ZNF667, ZNF669, ZNF670, ZNF671, ZNF672, ZNF677, ZNF687, ZNF692, ZNF695, ZNF696, ZNF7, ZNF701, ZNF707, ZNF71, ZNF721, ZNF740, ZNF749, ZNF765, ZNF766, ZNF776, ZNF784, ZNF787, ZNF8, ZNF80, ZNF805, ZNF813, ZNF814, ZNF816, ZNF83, ZNF835, ZNF836, ZNF837, ZNF839, ZNF865, ZNF880, ZP4, ZRANB1, ZSCAN18, ZSCAN22, ZSCAN5A, ZXDC

Column: 2020_274258_MA_TABLES_SUPPL.xlsx-Table_S11-Unnamed_3
Genes (1312): AASS, ABCA4, ABCC11, ABCD3, ABHD13, ABHD17B, ABHD2, ABLIM2, ABRACL, ABRAXAS2, ACAD8, ACADSB, ACAN, ACAP3, ACOT7, ACOX3, ACRV1, ACTA2, ACTRT2, ADAM12, ADAM8, ADAMTS15, ADAMTS8, ADARB2, ADAT2, ADCY7, ADGRA1, ADGRB3, ADGRG1, ADGRG3, ADGRG5, ADGRG6, ADIRF, ADNP2, ADPRHL1, AEN, AFAP1, AGBL3, AGL, AGPAT5, AGRN, AGTPBP1, AHCYL2, AHDC1, AIG1, AJAP1, AKAP13, AKIRIN2, AKR1B10, AKR1C1, AKR1C2, AKR1C3, AKR1C4, AKR1D1, AKR1E2, AKTIP, ALDH1A1, ALDH1A3, ALDH1B1, ALDOB, ALG14, ALG2, ALG9, ALOX5AP, ANGPT2, ANKRD1, ANKRD10, ANKRD16, ANKRD18A, ANKRD20A1, ANKRD22, ANKRD6, ANKS6, ANPEP, ANXA1, AOPEP, AP3S2, APBA1, APBA2, APLP2, ARFGEF3, ARGLU1, ARHGAP11A, ARHGAP15, ARHGAP20, ARHGAP29, ARHGAP32, ARHGAP42, ARHGEF10, ARHGEF16, ARHGEF7, ARID1A, ARL5B, ARRDC4, ASB13, ASB7, ASPN, ATAD1, ATAD3A, ATAD3B, ATAD3C, ATG5, ATM, ATP10A, ATP11A, ATP4B, ATP5F1C, ATP5IF1, ATP6V0A4, ATP9B, AUH, AUNIP, AURKAIP1, AVEN, B2M, B3GALT6, B3GAT1, B3GAT2, B3GLCT, BAAT, BACH2, BAHD1, BARX1, BARX2, BBS2, BCAR3, BCCIP, BCKDHB, BCO2, BEND3, BEND7, BICD2, BIRC3, BLK, BLM, BMF, BMPR1A, BPGM, BRCA2, BRD7, BTAF1, BTG4, BUB1B, BUB3, C10orf88, C11orf52, C11orf87, C16orf78, C1QTNF12, C1orf159, C1orf174, C6orf163, C9orf40, C9orf57, C9orf85, CACNB2, CADPS2, CALD1, CALML3, CALML5, CALU, CALY, CAMK1D, CAMTA1, CAPN3, CAPNS2, CARD19, CARNMT1, CARS2, CASP8AP2, CATSPER2, CAVIN4, CBLN1, CBLN2, CCDC102A, CCDC102B, CCDC136, CCDC15, CCDC18, CCDC180, CCDC28A, CCDC3, CCDC32, CCDC82, CCDC9B, CCL17, CCL22, CCNA1, CCNDBP1, CCNL2, CD109, CD226, CD52, CDAN1, CDC14A, CDC14B, CDC16, CDC50A, CDH8, CDK11A, CDK20, CDKN2A, CDKN2B, CDON, CELF2, CEMIP2, CENPP, CEP120, CEP126, CEP162, CEP170, CEP78, CES1, CETP, CFAP20, CFAP206, CFAP263, CFAP300, CFAP68, CFAP74, CFAP95, CGA, CH25H, CHAC1, CHCHD3, CHD2, CHD5, CHD9, CHEK1, CHML, CHRAC1, CHRFAM7A, CHRM2, CHRM5, CHST14, CHST15, CHSY1, CIAPIN1, CITED2, CKMT1A, CKS2, CLDN23, CLIC4, CLN8, CLNK, CLRN3, CNDP1, CNDP2, CNGB1, CNKSR1, CNOT4, CNR1, CNR2, CNTN5, CNTNAP3, CNTNAP3B, COL12A1, COL15A1, COL19A1, COL22A1, COL4A1, COL4A2, COL9A1, COPG2, COQ9, CORO2A, CPA1, CPA2, CPA4, CPA5, CPEB3, CPED1, CPNE2, CPTP, CPXM2, CPZ, CREB3L2, CRTC3, CRYAB, CRYBG2, CSMD1, CSNK1G3, CSNK2A2, CTBP2, CTDP1, CTDSPL2, CTSB, CTSV, CUBN, CUL4A, CUZD1, CX3CL1, CYB5A, CYB5R4, CYFIP1, CYLC2, CYLD, CYP26A1, CYP2E1, CYREN, DAPK1, DBT, DCLK1, DCLRE1C, DCPS, DCTD, DCUN1D2, DDX10, DDX25, DDX43, DEFA1, DEFA4, DEFA5, DEFA6, DEFB1, DEFB103A, DEFB4A, DET1, DFFB, DGKI, DHDDS, DHTKD1, DHX32, DIP2C, DIPK1A, DIPK1C, DIRAS2, DISP2, DIXDC1, DLAT, DLEU7, DLGAP2, DLL4, DMBT1, DMRTA1, DNAJA2, DNAJC11, DNAJC17, DNAJC8, DNTTIP2, DOCK1, DOK4, DOK6, DOP1A, DPH5, DPPA5, DPYD, DPYSL4, DR1, DRC7, DRD5, DUOX1, DUOX2, DUOXA2, DUX4, DVL1, EBF3, EBPL, ECHDC3, ECM2, EDRF1, EEF1A1, EEF1AKMT2, EFNB2, EHD4, EI24, EIF3J, ELAVL2, ELL3, ELOA, ELOVL4, EMC4, EMC7, ENTREP1, ENTREP2, EPB41, EPB42, EPHA7, EPM2A, ERCC6L2, ERI1, ERICH1, ERP44, ESAM, ESPN, ETS1, EVI5, EXO1, EXOC4, EXOC6, EXPH5, EXTL1, EXTL2, EYA3, EYS, F10, F3, F7, FAAP20, FAM107B, FAM120A, FAM120AOS, FAM124A, FAM135A, FAM135B, FAM167A, FAM171A1, FAM174B, FAM24A, FAM24B, FAM3C, FAM53B, FAM76A, FAM86B1, FAN1, FANCC, FANCI, FANK1, FAS, FBH1, FBP1, FBP2, FBXO15, FBXO25, FBXO30, FCN3, FDFT1, FDX1, FDXACB1, FES, FEZ1, FGD3, FGFBP3, FGR, FILIP1, FLI1, FLNC, FLRT2, FMN1, FNBP1L, FOXE1, FOXRED1, FRMD3, FRMD4A, FRMD5, FRY, FSCN3, FTO, FUCA1, FUCA2, FUOM, FXN, FYRD1, GABBR2, GABRA5, GABRB3, GABRD, GABRG3, GABRR1, GABRR2, GADD45G, GALC, GALE, GALNT12, GALR1, GANC, GARIN1A, GARIN1B, GAS1, GATA3, GATA4, GCC1, GCHFR, GCLM, GCNT1, GDA, GINS3, GJD2, GKAP1, GLB1L2, GLRX3, GMEB1, GNA14, GNAO1, GNAQ, GOLGA8A, GOLGA8B, GOLM1, GOLM2, GPATCH3, GPN2, GPR153, GPR26, GPR3, GPR37, GPR65, GPR88, GPT2, GRAMD1B, GREM1, GRHL3, GRIN3A, GRK1, GRM1, GRM8, GRTP1, GTPBP4, HABP4, HACD1, HAPLN3, HAUS2, HDDC3, HEATR3, HEBP2, HECA, HECTD2, HEMGN, HEPACAM, HERC2, HERPUD1, HES2, HES4, HES5, HHEX, HIVEP2, HMGB1, HMGCL, HMGN2, HMGN3, HMX1, HMX2, HS3ST1, HSBP1L1, HSD17B3, HSPA14, HSPB2, HSPH1, HTR1B, HTR1E, HTR7, HTRA3, HYAL4, HYLS1, HYPK, IARS1, IBTK, ID3, IDE, IDH2, IDI1, IDNK, IFI6, IFIT1, IFIT2, IFIT3, IFIT5, IFNGR1, IFNLR1, IFT56, IGF1R, IGFBPL1, IGSF9B, IKZF5, IL15RA, IL18, IL22RA1, IL22RA2, IL2RA, IMPDH1, IMPG1, ING1, ING3, INO80, INPP5A, INSYN2A, INTS11, INTS6, INVS, IPPK, IQGAP1, IRAK1BP1, IRF5, IRS2, IRX3, IRX5, ISCA1, ISG15, ISG20, ITFG1, ITGA8, ITIH2, ITIH5, ITPKA, IVD, JAKMIP3, JAM3, JMJD7, JMJD7-PLA2G4B, JRKL, KATNAL1, KATNB1, KATNBL1, KBTBD11, KCNAB2, KCND2, KCNG2, KCNJ1, KCNJ5, KCNK9, KCNQ5, KCNRG, KCP, KDF1, KHDC1, KHDC1L, KHDC3L, KHDRBS3, KIAA1549, KIF11, KIF20B, KIF27, KIF7, KIFC3, KIN, KIRREL3, KL, KLF13, KLF6, KLF9, KLHDC10, KLHL17, KLHL21, KLHL25, KLRG2, KNDC1, KNL1, KNSTRN, KPNA3, LAMP1, LARP4B, LAYN, LCA5, LCMT2, LDB3, LDLRAP1, LEP, LHPP, LIG4, LIN28A, LINS1, LIPA, LIPF, LMBRD1, LMOD2, LONP2, LONRF1, LPCAT2, LPCAT4, LRGUK, LRRC27, LRRC28, LRRC39, LRRC4, LRRC47, LRRC57, LRRK1, LTK, LTV1, LUC7L2, LYPLA2, LYRM2, LYSMD4, MAB21L1, MACO1, MAGEL2, MAMDC2, MAN1C1, MAN2A2, MAP1A, MAP1LC3C, MAP3K6, MAP3K7, MAPDA, MAPKBP1, MATN1, MBP, MCF2L, MCM10, MCPH1, MCTP2, MDN1, ME1, MECR, MED18, MEDAG, MEF2A, MEGF6, MEIG1, MESP1, METTL2B, MFAP1, MFGE8, MFHAS1, MGA, MGMT, MIB2, MINDY3, MINPP1, MKI67, MKLN1, MKRN3, MMP15, MMP23B, MMRN2, MORN1, MRAP2, MRC1, MRPL20, MRPL46, MRPL50, MRPS11, MSANTD2, MSRA, MT1E, MT1F, MT1G, MT1H, MT1M, MT1X, MT2A, MT3, MT4, MTAP, MTF2, MTFR1L, MTG1, MTMR10, MTMR9, MTO1, MTPN, MTRES1, MTUS2, MXRA8, MYO16, MYO6, MYOM2, MYOM3, N4BP1, N4BP2L1, N4BP2L2, NAA35, NADK, NALF1, NANS, NAXD, NBEA, NCAPD3, NCBP1, NDN, NDRG4, NDUFA5, NDUFAF1, NEIL2, NETO1, NETO2, NFATC1, NFIL3, NFRKB, NGRN, NHSL1, NINJ1, NIPA1, NIPA2, NIPAL3, NKAPD1, NKX6-2, NLRC5, NMBR, NMRK1, NMT2, NOC2L, NOD2, NOL8, NOL9, NOP10, NPAP1, NPHP4, NR0B2, NR2F2, NR4A3, NRF1, NRGN, NSMCE3, NSUN6, NT5E, NTM, NTRK2, NTRK3, NUDC, NUDT21, NUDT5, NUP205, NUSAP1, NUTM1, NUTM2A, NUTM2F, OAT, OCA2, OGFOD1, OGFRL1, OGN, OIP5, OLAH, OMD, OOEP, OPCML, OPN1SW, OPN3, OPN4, OPRD1, OPTN, OR4F16, OR8D2, ORC3, OSTF1, OTUD7A, PABIR1, PAFAH2, PAK6, PALMD, PANK1, PANK4, PANX3, PAOX, PAPSS2, PAQR7, PARD6G, PATE1, PATE2, PATL2, PAX4, PBOV1, PCGF5, PCID2, PCSK5, PCSK6, PDIA3, PDIK1L, PDS5B, PDSS2, PER3, PERM1, PERP, PEX10, PEX11A, PEX3, PFKP, PGAP4, PGBD4, PGM3, PGM5, PGR, PHACTR2, PHACTR4, PHF13, PHF2, PHF3, PHGR1, PHIP, PHKB, PHYH, PIGV, PIH1D2, PINX1, PIP5K1B, PITRM1, PKNOX2, PLA2G4F, PLAGL1, PLCB2, PLCH2, PLEKHA1, PLEKHG5, PLEKHN1, PLIN1, PLLP, PLPPR1, PLPPR4, PLPPR5, PLXDC2, PLXNA4, PM20D2, PNRC1, PNRC2, POGLUT3, POLG, POLR2C, POT1, POU2AF1, POU2AF3, PPIP5K1, PPP1R14D, PPP1R3B, PPP1R3C, PPP1R8, PPP2R1B, PPP2R2D, PPP3R2, PRAG1, PRAP1, PRC1, PRDM1, PRDM10, PRDM16, PRKACG, PRKCQ, PROSER2, PROZ, PRPF18, PRSS35, PRSS54, PRUNE2, PRXL2C, PSAT1, PSME3IP1, PSTK, PTAFR, PTAR1, PTBP2, PTCH1, PTEN, PTER, PTGR3, PTN, PTPDC1, PTPRE, PTPRU, PTPRZ1, PTS, PUS3, PUSL1, PWWP2B, QNG1, QRSL1, QTMAN, RAB20, RAB32, RAD51, RARS2, RASA3, RASEF, RBFA, RBL2, RBM17, RBM28, RCAN3, RCC1, RCCD1, RDX, REPS1, RER1, RFC3, RFK, RGMA, RHCE, RHCG, RHD, RHOV, RIMS1, RIPPLY2, RLBP1, RMDN3, RMI1, RNASEH2B, RNF133, RNF148, RNF20, RNF207, RNGTT, RNLS, ROBO3, ROBO4, ROR2, RORB, RPAP1, RPGRIP1L, RPL22, RPL5, RPP30, RPP38, RPS6KA1, RPUSD2, RPUSD4, RRAGD, RSPRY1, RSRP1, RSU1, RTCA, RTF1, RTN4IP1, RTTN, RUNX3, RWDD2A, RWDD3, RYR3, S1PR1, S1PR3, SALL1, SALL3, SASS6, SCG5, SCN3B, SCNN1D, SDF4, SDHAF4, SDHD, SEC61A2, SEC61B, SECISBP2, SELENON, SELENOS, SEMA4B, SEMA4D, SENP6, SEPHS1, SERF2, SESN2, SETD6, SF3B5, SFMBT2, SFN, SH3BGRL2, SH3BGRL3, SH3TC1, SHC3, SHF, SHLD2, SHPRH, SIAE, SIAH1, SIK2, SIRAL1, SKI, SLC10A2, SLC12A3, SLC12A6, SLC13A1, SLC13A4, SLC17A5, SLC28A2, SLC28A3, SLC2A9, SLC30A2, SLC30A7, SLC35A1, SLC35A3, SLC35B4, SLC35D2, SLC35E2B, SLC37A2, SLC38A7, SLC44A3, SLC66A2, SLC6A2, SLC71A1, SLC71A2, SLC7A1, SLC9A1, SLC9D1, SLCO3A1, SMAP1, SMC5, SMIM8, SMO, SMPDL3B, SNAP23, SNAP91, SNCG, SNRPA1, SNRPN, SNX14, SNX20, SNX7, SOCS6, SOHLH2, SORD, SOX1, SOX7, SPA17, SPACA1, SPAG11A, SPAG11B, SPAM1, SPART, SPATA31A1, SPATA31C2, SPATA31D1, SPATS1, SPG11, SPIN1, SPINT1, SPMIP8, SPRN, SPTBN5, SRSF10, SRSF12, SRSF4, SSU72, ST14, ST3GAL4, ST8SIA2, STAM, STAMBPL1, STARD13, STARD9, STK32C, STMN1, STPG1, STRC, STRIP2, STX11, STX12, STX17, STXBP5, SUSD3, SUV39H2, SV2B, SYCE1, SYF2, SYK, SYNCRIP, SYNM, SYTL1, TAF12, TAF3, TARS3, TAS2R16, TBC1D2, TBX18, TCERG1L, TDRD7, TDRP, TENT4B, TENT5A, TENT5B, TERB2, TEX10, TEX12, TEX36, TFDP1, TGFBR1, TGM5, TGM7, THAP3, THEMIS2, THYN1, TICRR, TIMM8B, TIRAP, TJP1, TJP2, TLCD4, TLE1, TLE4, TM2D3, TMED5, TMEFF1, TMEM140, TMEM200B, TMEM209, TMEM213, TMEM218, TMEM222, TMEM225, TMEM255B, TMEM45B, TMEM50A, TMEM52, TMEM62, TMEM87A, TMOD1, TMX3, TNFAIP3, TNFRSF14, TNFRSF18, TNFRSF25, TNFRSF4, TNFSF13B, TNKS, TNKS2, TNPO3, TOX3, TP53AIP1, TP53BP1, TP73, TPBG, TPRG1L, TRAPPC9, TRDMT1, TRIM13, TRIM14, TRIM24, TRIM63, TRIM69, TRMO, TRMT13, TRNAU1AP, TRNP1, TRPC6, TRPM1, TRPM3, TRPM6, TSHZ1, TSPAN12, TSPAN33, TTBK2, TTC23, TTK, TTLL10, TUBAL3, TUBGCP2, TUBGCP3, TUBGCP4, TUBGCP5, TUSC1, TUT7, TXLNB, TXNL4A, TYRO3, UBE2H, UBE2J1, UBE2J2, UBE3A, UBE3D, UBN2, UBQLN1, UBR1, UBXN11, UCMA, UNC45A, UPF2, UPF3A, UROS, USB1, USP6NL, USPL1, UTF1, UTRN, UTS2, VAMP3, VCAM1, VENTX, VPS13A, VPS18, VPS26B, VPS33B, VPS39, VSIG2, VTA1, VWA1, VWA5A, WASF2, WASL, WDR1, WDR37, WDR76, WDR91, WDR93, WDTC1, WNK2, WNT16, XKR6, XKR8, XPA, YAP1, YTHDF2, ZBTB44, ZBTB48, ZC3H12C, ZC3HAV1, ZC3HAV1L, ZC3HC1, ZDHHC18, ZEB2, ZFAND5, ZFYVE19, ZMYND11, ZNF106, ZNF189, ZNF202, ZNF236, ZNF292, ZNF319, ZNF367, ZNF407, ZNF423, ZNF484, ZNF510, ZNF511, ZNF516, ZNF518B, ZNF593, ZNF596, ZNF608, ZNF658, ZNF683, ZNF705G, ZNF710, ZNF782, ZNF800, ZRANB1, ZSCAN29
